Source: Rummagene, which extracts columns of genes from supplementary tables. Genes are given as human symbols even where the study used another organism, and not in the table's order.

Genes (10): GAPDH H2AC14 H2BC13 H2BC14 H2BC15 H2BC17 H4C11 H4C12 HDAC1 MYC
Column: 12986_2022_665_MOESM1_ESM.docx-2-Name
Caption: grey, magenta, pink, purple, red, salmon, tan, turquoise, yellow (different colors represent different modules) **1**  Additional file 1: Supplementary Materials

Paper: PMC9063339
